Paper: PMC9213737
Gene lists read by software from the paper's tables and supplementary files (Rummagene). Names were converted to human gene symbols, whatever the organism studied; row order is not kept.

Column: Table1.DOCX-0-gene
Caption: Click here for additional data file
Genes (86): AURKB, B4GALT1, LPCAT2, TTC3, LSM5, CKS2, TIMP1, FBN1, HMGB3, SCD, DEPDC1, FOSB, ARL4C, FAP, FKBP9, IGFBP3, NDC80, ITGB1, CCNB1, CEP55, CCNB2, SLC5A3, MRPL18, RUVBL2, PSMB5, DHRS3, TIMM13, DNMT3A, COL1A1, NUTF2, SLC39A11, TUBB, COL1A2, THBS1, GLRX3, BUB3, ARHGAP11A, TUBB4B, LPP, PMEPA1, HMGB2, TGFBI, TUBA1C, MXRA5, TSC22D1, PSMA7, PSMD11, SNRPC, GEMIN6, PTTG1, CLIC1, H3-3B, AKR1B1, KPNA2, H2AZ1, RAN, COL3A1, PPP1CB, ITGB8, MARCKS, VMP1, PLOD2, SNTB2, SMARCA1, SBDS, SLC38A2, AMIGO2, JPT1, TUBA1B, MYADM, CDKN3, MRPS18C, CDC20, PLK1, NNMT, DLAT, FAM3C, TP53, MMP2, STIP1, PTPRS, CDCA3, LSM3, MRPL20, BUB1, CCNA2
